Paper: PMC12322870
Gene lists read by software from the paper's tables and supplementary files (Rummagene). Names were converted to human gene symbols, whatever the organism studied; row order is not kept.

Column: PAI-36-e70158-s001.docx-0-
Genes (7): CCL5, CXCL10, CXCL8, IL10, IL13, IL17A, IL6
